Source: Rummagene, which extracts columns of genes from supplementary tables. Genes are given as human symbols even where the study used another organism, and not in the table's order.

Genes (32): ADCY9, BDNF, CADM2, ETV5, FAIM2, FANCL, FTO, GNPDA2, GPRC5B, KCTD15, LINGO2, LMX1B, LRP1B, MAP2K5, MC4R, MTCH2, MTIF3, NEGR1, NRXN3, NUDT3, POMC, PRKD1, PTBP2, QPCTL, RPL27A, SEC16B, SH2B1, SLC39A8, TFAP2B, TMEM18, TNNI3K, ZC3H4
Column: v1.xml-Table_2-In_Near

Paper: PMC4615264
